Gene lists read by software from the paper's tables and supplementary files (Rummagene). Names were converted to human gene symbols, whatever the organism studied; row order is not kept.

Genes (40): ACVRL1, ALDH9A1, AMOT, ATP6V0A2, BMPR2, BRWD3, CHRNA4, CNTN4, CSNK2A2, DNMT3A, EMC8, EMID1, GAMT, GDPD4, GRHL2, HNRNPF, HSPA4, ITPR1, KDM3B, KEAP1, MBTPS1, MECOM, MFN2, MYOM1, NOTCH1, NUCB1, OLFML2B, PSMD12, PTPN11, PTPRK, RAF1, RASA2, SLC25A24, SLC38A6, SRPRA, TBX4, TRH, TUBB6, ZMYM2, ZNF620
Column: 13073_2021_891_MOESM2_ESM.docx-5-Gene_symbol
Caption: and hemodynamic data for pediatric- versus adult-onset PAH cases is shown in Additional file **2**  Additional file 2: Supplementary Table 1. Clinical characteristics and hemodynamic parameters of child- vs adult-onset PAH cases. Supplementary Table 2. Similar frequency of rare synonymous variants among cases and controls. Supplementary Table 3. Rare predicted deleterious KDR missense variants. Supplementary Table 4. Haplotype analysis of PAH cases with recurrent variants in new candidate genes. Supplementary Table 5. Burden of de novo variants in pediatric-onset IPAH. Supplementary Table 6. Rare de novo risk variants identified in pediatric-onset PAH. Supplementary Table 7. Clinical characteristics of pediatric PAH cases with rare de novo variants

Genes (26): ACVRL1, ATP6V0A2, BMPR2, CHRNA4, CNTN4, DNMT3A, EMC8, EMID1, GRHL2, HNRNPF, HSPA4, ITPR1, KDM3B, KEAP1, MBTPS1, MYOM1, NOTCH1, NUCB1, PSMD12, PTPN11, PTPRK, RASA2, SLC25A24, SRPRA, TBX4, ZMYM2
Column: 13073_2021_891_MOESM2_ESM.docx-6-Gene_symbol

Paper: PMC8112021
